Paper: PMC4235525
Gene lists read by software from the paper's tables and supplementary files (Rummagene). Names were converted to human gene symbols, whatever the organism studied; row order is not kept.

Column: nihms-574097.nxml--Drugs
Caption: **Table 1**  The effects of PC 1-6 on MDA-MB-468 (HTB-132) and Balb/c mouse kidney cell linesRPC1RPC2RPC3RPC4RPC5RPC6Cisplatin
Genes (6): POLR3A POLR3B POLR3C POLR3D POLR3E POLR3F
